Paper: PMC8376110
Source: Rummagene, which extracts columns of genes from supplementary tables. Genes are given as human symbols even where the study used another organism, and not in the table's order.

Column: pcbi.1009282.s001.xlsx-Sheet1-Protein_ChIP-seq
Caption: manuscript is publicly available in data repositories. Accession numbers are listed as Supplementary Material (**S1**)  ChIP-seq data used to test DeepAccess Differential Expected Pattern Effects and for preferential spacing of Oct4 / Sox2 in stem cell accessible DNA.(XLSX)  Click here for additional data file
Genes (6): ELF1, CTCF, USF1, MEF2A, TCF12, NRF1
